Paper: PMC11228368 (part 2 of 2)
Gene lists read by software from the paper's tables and supplementary files (Rummagene). Names were converted to human gene symbols, whatever the organism studied; row order is not kept.

Column: mmc2.xlsx-CD8_Naive-M7
Genes (46): RPL29, RPLP2, RPL26, RPL13, RPS11, RPS9, RPS19, RPS20, RPL10A, RPS16, RPL31, RPL35, RPL23A, RPL4, RPS5, RPS12, EEF1A1, RPSA, RPL12, RPL9, RPL17, RPL21, RPS2, RPS25, RPS23, RPL27A, RPL15, RPS18, TMSB4X, RPL7, RPL13A, RPS7, RACK1, RPL18A, RPS14, RPS3A, EEF1G, RPS6, RPL6, TPT1, RPLP0, RPLP1, RPL3, RPL27, RPL5, EEF2

Column: mmc2.xlsx-CD8_Naive-M8
Genes (21): SF1, ARGLU1, ATM, FYB1, CELF2, CCNL1, NKTR, PTPRC, TGFBR2, PRMT2, PDE3B, RBM39, DDX17, RIPOR2, RSRP1, ITK, ANKRD12, FUS, RESF1, N4BP2L2, FOXP1

Column: mmc2.xlsx-CD8_Naive-M9
Genes (62): RPL41, EEF1D, RPS4X, RPS25, RPS12, RPL14, RPLP1, RPLP0, SLC25A6, RPL10A, RPS2, RPS3A, RPL28, RPS4Y1, RPS5, RPL39, SMDT1, RACK1, RPL11, RPL18A, RPL29, RPL6, EEF2, RPL17, RPL12, HNRNPA1, RPS28, RPL21, IL7R, RPL10, EEF1A1, RPS13, RPL30, RPL5, RPL26, RPL18, RPS8, RPL19, EEF1G, RPS14, FAU, RPS15A, RPL7A, TXNIP, RPL9, RPS24, NACA, RPS10, RPS19, RPS15, BTF3, RPS3, RPL34, RPSA, EEF1B2, RPL8, RPS26, RPS23, IL32, RPL32, RPS27A, RPS7

Column: mmc2.xlsx-CD8_TEMRA-M1; mmc2.xlsx-MAIT-M1
Genes (14): MT-ND5, MT-ND4, MT-CO3, MT-ATP6, AHNAK, MT-ND2, MT-CYB, MT-CO1, MT-ND6, MT-ND4L, MT-ATP8, MT-CO2, MT-ND1, MT-ND3

Column: mmc2.xlsx-CD8_TEMRA-M2
Genes (20): HCST, GZMA, ARPC1B, ACTB, CYBA, TMSB4X, MYL6, PTPRCAP, LCP1, ACTG1, ARHGDIB, CORO1A, CLIC1, MYL12A, CALM1, ARPC2, RAC2, CFL1, ACTR3, PFN1

Column: mmc2.xlsx-CD8_TEMRA-M3
Genes (28): CALR, ZNF683, LY6E, TAGLN2, FGFBP2, IFITM2, CD8A, MYL6, S100A6, IFITM1, CALM1, TMSB10, S100A4, SH3BGRL3, CD52, EMP3, S100A10, IL32, ANXA1, RPL41, ITGB1, GAPDH, CRIP1, PTMA, LGALS1, CD8B, HCST, TMSB4X

Column: mmc2.xlsx-CD8_TEMRA-M4
Genes (27): CD63, CD247, FGFBP2, HLA-C, FCGR3A, GZMH, CCL4, CYBA, KLRD1, PTPRCAP, GNLY, PRF1, HLA-E, HLA-A, CST7, B2M, NKG7, HOPX, ADGRG1, CD3D, HLA-B, EFHD2, SPON2, ITGB2, GZMB, CCL5, CX3CR1

Column: mmc2.xlsx-CD8_TEMRA-M5
Genes (41): RPS24, RPS18, RPL21, RPL41, RPL32, RPS15A, RPL27A, RPL34, MT-ND3, RPL35A, RPS27, RPLP1, RPL39, RPL38, TXNIP, RPS29, RPLP0, RPL31, RPS28, RPL35, RPL30, RPS12, RPL12, RPS14, RPL22, RPS15, RPS26, RPL23A, RPL26, ATP5F1E, RPL36, TMSB10, RPL9, RPL37A, UBA52, RPL37, RPS25, RPS23, RPS21, RPLP2, RPS27A

Column: mmc2.xlsx-CD8_TEMRA-M6
Genes (8): S100A10, S100A11, MYADM, EZR, ANXA1, TAGLN2, VIM, CRIP1

Column: mmc2.xlsx-CD8_TEMRA-M7
Genes (21): MYBL1, SYNE2, CELF2, AKAP13, ANKRD36C, RESF1, RORA, PTPRC, RSRP1, SYNE1, ZEB2, ANKRD12, H1-4, MACF1, PPP2R5C, ARGLU1, LCP1, UTRN, ATM, RNF213, FYN

Column: mmc2.xlsx-CD8_TEMRA-M8
Genes (16): TMSB10, CXCR4, TMSB4X, ZFP36, DUSP2, DUSP1, IFITM2, ZFP36L2, JUNB, PTMA, IFITM1, FOS, JUN, ATP5F1E, HCST, EIF1

Column: mmc2.xlsx-CD8_TEMRA-M9
Genes (42): EEF1B2, RPS11, RPS20, RPL15, RPL6, RPL13A, RPS6, RPSA, RPLP0, RPS3, RPS18, TXNIP, RPL23A, RPL21, RACK1, PTMA, RPLP2, RPL9, RPL8, RPL26, RPL10A, RPLP1, RPS2, RPS5, TPT1, RPS9, TMSB4X, RPL13, RPS25, RPL17, RPL27A, RPL27, RPL18A, RPS16, FAU, RPS3A, RPS19, RPL35, RPL32, RPL29, RPL3, RPL4

Column: mmc2.xlsx-CD8_TEMRA-M10
Genes (21): RPS4X, RPS26, RPL24, RPS23, RPS25, RPS15, RPS7, RPL36, RPL35A, RPS14, RPS24, RPL11, UBA52, RPL26, RPS15A, RPL7A, RPL18, RPL30, RPL34, RPL14, FAU

Column: mmc2.xlsx-CD8_TEMRA-M11
Genes (73): RPS4Y1, PTPRCAP, NACA, RPLP0, RPS13, RPL18, RPL21, RPL36, RPL7A, RPL28, EEF2, IL32, RPL18A, SLC25A6, RPS3A, RPS23, RPS12, RPL26, RPS14, EEF1A1, RPS25, RPS15A, RPL29, RPS6, RPS19, PABPC1, RPS4X, RPL22, EEF1B2, TPT1, RPL5, RPL12, NOP53, RPL23A, RPL14, RPSA, RPL30, RPS27A, RPL15, RPS26, RPL10, RPLP2, EEF1D, RPS3, RPS16, RPS5, RPL24, RPS18, RPL19, RPL17, ATP5F1E, RPLP1, RPL8, RPS24, RPS15, RPL13, RPS2, RPL4, RPL3, RPL10A, RPS10, FAU, RPL11, RPL13A, RPL7, RPL9, RPS7, EEF1G, RPS9, RPL6, RPS8, RPL32, RACK1

Column: mmc2.xlsx-CD8_TEMRA-M12
Genes (34): ITGB1, PSMB9, IL2RG, CYBA, ZNF683, HLA-C, MYL12B, IL32, EMP3, PSME1, HLA-F, HLA-A, FTH1, HLA-DPB1, PPDPF, HLA-E, HLA-DRB5, FTL, MYOM2, PLAAT4, RPL8, TLE5, RPS2, PTMA, EFHD2, GZMA, B2M, HLA-B, SPON2, CD3E, CALR, CD99, CTSW, FGFBP2

Column: mmc2.xlsx-CD8_TEMRA-M13
Genes (27): HOPX, SYTL2, CTSW, CD7, TIMP1, CYBA, ZNF683, GZMB, CD63, FCGR3A, KLRB1, CD247, IFITM2, TYROBP, GNLY, KLRD1, PRSS23, MYL12A, SPON2, CCL5, IL32, AOAH, FTL, PRF1, IFITM1, EFHD2, IL7R

Column: mmc2.xlsx-gdT-M2
Genes (19): EIF1, DUSP1, ZFP36L2, CD69, NFKBIA, TNFAIP3, JUN, CXCR4, TXNIP, FOS, IL7R, DUSP2, TSC22D3, BTG1, JUND, ZFP36, KLF6, JUNB, FTH1

Column: mmc2.xlsx-gdT-M3
Genes (26): CFL1, LCP1, TMSB10, CORO1A, HCST, IFITM1, ACTB, SH3BGRL3, RAC2, CLIC1, MYL6, TMSB4X, IL32, GAPDH, S100A6, S100A4, CD3D, PFN1, CYBA, RPL27A, ARPC2, ARHGDIB, ACTG1, MYL12A, ARPC1B, GZMA

Column: mmc2.xlsx-gdT-M4
Genes (24): GZMH, PTPRCAP, CD3G, TLE5, EFHD2, NKG7, CYBA, CST7, PRF1, CD52, ZNF683, CCL4, SH3BGRL3, HOPX, TYROBP, IFITM2, LGALS1, FCGR3A, FGFBP2, CCL5, GNLY, CD99, SPON2, GZMB

Column: mmc2.xlsx-gdT-M5
Genes (26): CST7, CYBA, UBC, HLA-E, CCL5, ITM2B, PTPRCAP, CD99, IL32, IFITM2, CCL4, CD3E, HLA-B, FTH1, CTSW, IFITM1, SRGN, GZMA, HLA-C, B2M, TYROBP, HLA-A, PTMA, LY6E, PSME1, IL2RG

Column: mmc2.xlsx-gdT-M6
Genes (25): S100A6, H3-3A, PTMA, HCST, S100A4, B2M, RPL27, ARHGDIB, IFITM1, MYL12A, IL32, ATP5F1E, SERF2, TMSB4X, IFITM2, CFL1, SRGN, GAPDH, TMSB10, SH3BGRL3, LGALS1, RPL35, MYL6, CD52, CALM1

Column: mmc2.xlsx-gdT-M7
Genes (33): RPL7, RPL13A, RPSA, RPL9, RPS25, TPT1, RPL17, RPS3A, RPL4, RPLP2, RPL15, RPS18, RPL13, RACK1, RPL27A, RPL3, RPS6, RPL26, RPS9, RPS16, RPL27, RPL37A, RPL35, RPS2, NACA, RPL23A, RPL21, TMSB4X, EEF1A1, RPS19, RPL10A, TMSB10, RPS20

Column: mmc2.xlsx-gdT-M8
Genes (46): RPS15, RPL34, TXNIP, RPS19, RPS21, RPL36A, RPS25, RPL31, RPS12, HLA-B, RPL21, RPS26, RPS23, RPL22, KLRB1, RPL7, RPS27, RPL23A, RPL36, RPL26, RPS24, UBA52, RPS2, RPL24, RPL37, RPL32, RPL28, RPL17, RPL38, RPL35, RPL37A, RPL14, RPS3A, RPL35A, RPS28, RPS15A, RPS29, FAU, MT-ND3, RPL30, RPL27, RPL41, RPS27A, RPS14, RPL39, RPLP2

Column: mmc2.xlsx-gdT-M9
Genes (67): RPL29, EEF1A1, RPS5, RPL30, RPL7A, RPL24, RPS7, RPL10, RPS26, CCL5, RPL19, RPL11, PTPRCAP, RPL12, RPS2, RPL13, EEF2, RPLP2, NACA, RPL28, RPL10A, GAPDH, RPL17, CHCHD2, RPS15A, RPS19, RPL15, PFDN5, RPS24, RPS13, RPS4X, RPS18, RPS28, EEF1B2, RPSA, RPL27, RPS15, RPS8, RPL3, RPL22, RPL32, EEF1D, RACK1, RPLP1, RPL35A, RPS23, KLRB1, FAU, RPS12, RPL18, RPL6, RPS3, RPLP0, RPL26, RPS10, RPL8, RPL14, RPL34, RPS14, RPS3A, RPL18A, UBA52, RPS27A, RPS9, RPL5, RPS16, RPL9

Column: mmc2.xlsx-gdT-M10
Genes (86): RPLP1, ATM, AKAP13, SRRM2, CCL4, EIF1, RPS14, ZFC3H1, FUS, IL7R, GZMK, HNRNPA1, RPL28, CD74, PPP2R5C, RPS20, CTSW, SRSF11, RPL31, ZFP36L2, SMG1, MACF1, ARGLU1, TXNIP, RPL10A, EEF1G, RNF213, DUSP2, DDX17, KLRB1, ANKRD12, PDE7A, RPL15, H3-3B, RPS6, HNRNPH1, JUNB, NKTR, RPLP0, ACAP1, FCGR3A, SMCHD1, SFPQ, ATP5F1E, NOP53, SYNE2, RPS26, S100B, MYBL1, ZFP36, RPS2, SLC20A1, RSRP1, RPLP2, EEF2, EEF1A1, GNLY, RPL12, SYNE1, CCDC88C, GBP5, RPL7, CHD3, RPL7A, CCNL1, BTG1, LGALS1, SPON2, SLC25A6, RPL5, RPS18, NACA, UBA52, RPSA, RPS10, ARIH1, ANKRD36, RIPOR2, TPT1, RPL6, EEF1D, HLA-B, RORA, CD52, EEF1B2, CXCR4

Column: mmc2.xlsx-MAIT-M2
Genes (22): EIF1, KLF6, TSC22D3, FOS, CD69, UBC, ZFP36, ZFP36L1, BTG1, JUND, JUNB, DUSP1, ZFP36L2, H3-3B, DUSP2, CXCR4, TNFAIP3, IER2, NFKBIA, SRSF7, FOSB, JUN

Column: mmc2.xlsx-MAIT-M3
Genes (31): CD52, GAPDH, IL32, VIM, IFITM2, PFN1, CFL1, PSME2, LTB, MYL12A, MYL6, PTMA, S100A6, TUBB, S100A4, ACTG1, TMSB10, RAC2, CORO1A, ACTB, ARPC1B, SH3BGRL3, HSP90AB1, CLIC1, ARPC2, HCST, HSPA8, LCP1, IFITM1, TMSB4X, CYBA

Column: mmc2.xlsx-MAIT-M4
Genes (36): CTSW, UBC, NKG7, PSME1, PSMB9, HLA-E, PRF1, PNRC1, RPS2, CYBA, IL7R, CD74, KLRB1, GNLY, STAT1, GZMK, B2M, HLA-B, PTPRCAP, GAPDH, HLA-C, GZMA, CST7, RPS26, HLA-A, RPL12, CD3E, HLA-F, CD8A, DUSP2, TXNIP, CALR, CCL5, FTL, ITM2B, EFHD2

Column: mmc2.xlsx-MAIT-M5
Genes (45): RPS14, RPL21, RACK1, RPL35, RPS25, EEF1A1, LTB, RPS4X, TPT1, RPL4, RPL19, RPL3, RPL17, RPL9, RPS2, RPS6, RPL15, RPLP2, RPS11, RPS3A, RPL18, RPL32, RPS18, RPS3, UBA52, RPS16, CD52, EMP3, RPL18A, RPL23A, RPL26, RPS15, RPL27A, TMSB4X, RPL27, RPS19, RPS5, RPS20, RPL13, RPL28, RPL13A, RPS9, RPL8, RPL29, RPL10A

Column: mmc2.xlsx-MAIT-M6
Genes (53): RPL11, RPS25, RPL41, RPS14, FAU, COX7C, RPS19, RPL37A, RPL9, RPL14, RPL29, RPS27, RPS11, RPL34, RPS26, RPLP2, RPL35, RPL13A, RPL18A, RPS2, RPS28, EEF1B2, RPL22, RPL24, RPL8, EEF1D, RPL26, RPL36, RPS15, RPL23A, RPS12, RPS21, RPL31, RPL21, RPL37, RPL32, RPL30, RPL39, RPS15A, RPL35A, RPS7, RPS29, RPS8, RPS16, RPS23, RPS3A, RPS13, RPS24, RPL28, RPL12, RPL38, RPS5, RPS27A

Column: mmc2.xlsx-MAIT-M7
Genes (71): RPL13, RPS12, FAU, BTG1, RPS3A, RPL15, RPL41, RPS23, BTF3, RPS5, EIF3F, RPS6, IL7R, RPL32, CCL5, RPL12, RPL18, RPL10A, RPS24, RPS14, KLF2, RPL29, RPL19, EEF2, RPL5, RPL7A, RPS7, RPS27A, EEF1A1, RPLP2, RPL28, TXNIP, RACK1, RPLP1, NACA, EEF1B2, PPDPF, RPL30, EIF3H, RPL18A, RPS8, RPS2, RPL6, RPS10, RPL24, RPLP0, RPL14, RPS28, EEF1G, RPL8, RPL27, RPS4Y1, RPS3, RPS4X, RPL22, RPS13, RPL7, EEF1D, COX4I1, RPS20, RPSA, RPL11, RPS19, KLRB1, HNRNPA1, RPS26, TAGLN2, RPL10, PTMA, PFDN5, RPS15

Column: mmc2.xlsx-MAIT-M8
Genes (12): TMSB4X, LTB, IL32, S100A6, RPS26, SH3BGRL3, S100A10, IFITM1, TMSB10, S100A4, CALM1, VIM

Column: mmc2.xlsx-MAIT-M9
Genes (37): TUBA1A, NKTR, PHF3, EML4, FUS, USP15, PRP4K, ZNF292, DDX17, CAMK4, CCNL1, RIPOR2, GOLGA4, RORA, SFPQ, PPP2R5C, CPSF6, PARP8, N4BP2L2, ATM, RSRP1, SRSF11, MT-ND4L, SYNE2, OGT, ADAM10, VPS13A, RESF1, MYBL1, CELF2, RNF213, ARAP2, KMT2E, ANKRD12, ARGLU1, MACF1, SYNE1

Column: mmc2.xlsx-Mono_Classical-M2
Genes (11): CD74, CPVL, HLA-DQA1, HLA-DRB5, HLA-DRA, HLA-DPB1, HLA-DPA1, HLA-DRB1, HLA-DQA2, HLA-DQB1, HLA-DMA

Column: mmc2.xlsx-Mono_Classical-M3
Genes (13): VIM, AHNAK, TAGLN2, LGALS1, FLNA, MYADM, CD99, LGALS2, TKT, CRIP1, S100A10, ANXA2, ANXA1

Column: mmc2.xlsx-Mono_Classical-M4
Genes (19): CDA, PADI4, TALDO1, RBP7, S100A9, ALOX5AP, MNDA, HMGB2, PLBD1, GAPDH, S100A8, SELL, SERPINB1, S100A12, ALDOA, TSPO, CTSD, PGD, PKM

Column: mmc2.xlsx-Mono_Classical-M5
Genes (13): GPX1, PKM, TPI1, ACTB, COTL1, GAPDH, GSTP1, ACTG1, ALDOA, SH3BGRL3, PFN1, CFL1, ARPC1B

Column: mmc2.xlsx-Mono_Classical-M6
Genes (35): RPL26, RPS15, RPL17, RPL32, RPS15A, RPL41, RPS27, RPS21, RPS24, RPL37A, RPS26, RPL37, RPL39, RPL18, RPS12, RPL30, RPL36, RPS25, UBA52, RPLP2, RPL31, ATP5F1E, RPS13, RPL21, RPL22, FAU, RPS28, TPT1, RPL28, RPS27A, RPL35A, RPL35, RPS29, RPL34, RPL38

Column: mmc2.xlsx-Mono_Classical-M7
Genes (28): FCER1G, GRN, CALM2, CD14, PSAP, FGL2, S100A11, HLA-C, NPC2, HLA-A, CYBB, CD68, PTPRC, B2M, ITM2B, MNDA, ITGB2, SRGN, SERPINA1, HLA-B, SELL, GLIPR1, FCN1, IGSF6, CTSS, LYZ, TXNIP, HLA-DQB1

Column: mmc2.xlsx-Mono_Classical-M8
Genes (18): MCL1, CCNL1, NFKBIZ, ANXA1, NAMPT, YPEL5, DMXL2, SLC2A3, ARHGAP26, STK17B, IRAK3, HNRNPU, CD83, ZEB2, RSRP1, GPCPD1, USP15, CSF3R

Column: mmc2.xlsx-Mono_Classical-M9
Genes (26): ANXA1, JUNB, CXCL8, NFKBIA, JUND, H3-3B, FOSB, IL1B, EGR1, JUN, UBC, NFKBIZ, KLF4, IER2, DUSP1, KLF2, FOS, KLF6, TSC22D3, ZFP36, PPP1R15A, WDR74, TNFAIP3, SAT1, PNRC1, MCL1

Column: mmc2.xlsx-Mono_Classical-M10
Genes (22): RPL10A, GAPDH, EEF1B2, RPS2, RPL15, EEF1G, RPL3, EEF2, RPL5, ALDOA, RPS19, EEF1A1, RPSA, PPIA, RACK1, NACA, RPS23, HNRNPA1, SLC25A6, RPS5, RPL21, RPL6

Column: mmc2.xlsx-Mono_Classical-M11
Genes (34): LGALS1, COTL1, TSPO, OAZ1, GPX1, TMSB4X, CEBPD, SERF2, PTMA, ATP5F1E, CST3, ELOB, AIF1, FTL, LST1, MT2A, EEF1D, SH3BGRL3, S100A6, TYROBP, CFD, GABARAP, BRI3, S100A11, CYBA, LAMTOR4, EMP3, PSME2, H3-3A, MYL6, S100A4, CD52, ITM2B, TMSB10

Column: mmc2.xlsx-Mono_Classical-M12
Genes (29): RPS9, RPS23, RPS11, RPL26, RPS2, RPL23A, RPL18A, RPL13A, RPL9, RPL3, RPL17, RPL27A, RPL21, RACK1, RPS19, RPL4, RPS15, RPL35, RPL13, RPL7, UBA52, RPS16, RPS18, RPL10A, RPL15, RPS6, EEF1A1, RPLP0, TPT1

Column: mmc2.xlsx-Mono_Classical-M13
Genes (53): RPS13, RPS25, RPS3A, RPL11, RPLP1, RPL21, RPLP0, RPL12, RPL17, RPS15, PTMA, RPS14, RPS4X, RPL8, RPL9, RPS24, RPL29, RPL26, RACK1, RPS12, RPL24, RPL18, RPS8, RPL22, SLC25A6, GAPDH, NACA, RPS19, RPS2, ALDOA, RPS7, FAU, RPS26, RPL19, RPS5, RPS15A, RPL28, RPL5, RPS10, RPL36, RPS3, RPL14, RPLP2, RPL30, RPL6, RPL35A, RPL7A, RPL32, UBA52, RPS27A, RPL18A, RPS23, RPL10

Column: mmc2.xlsx-Mono_Classical-M14
Genes (20): NCF1, EFHD2, PNRC1, SERPINA1, MARCKS, ZFP36L1, EMP3, EIF1, GABARAP, FTH1, H3-3A, TYROBP, FCER1G, IFITM2, ITM2B, CEBPD, MS4A7, SMAP2, SOD2, NINJ1

Column: mmc2.xlsx-Mono_Classical-M15
Genes (39): ISG15, STXBP2, RPS2, TMSB10, RPS26, IFITM3, RPLP1, RPS16, AIF1, VAMP5, IFITM2, FTL, LAP3, BRI3, IFITM1, CTSS, IRF1, CD14, PTPRC, APLP2, RBP7, EIF1, PSME2, PSAP, MT2A, STAT1, LST1, LY6E, EEF1D, IFI6, ITGB2, COX4I1, TYMP, PSMB9, RPS9, PTMA, WARS1, VCAN, CYBB

Column: mmc2.xlsx-Mono_Intermediate-M2
Genes (21): LGALS3, TAGLN2, TSC22D3, MCL1, MYH9, CAST, MS4A6A, LRRFIP1, ANXA2, S100A10, ANXA1, AHNAK, VIM, CD44, TKT, MYADM, CRIP1, FLNA, CD99, TTC7A, LGALS2

Column: mmc2.xlsx-Mono_Intermediate-M3
Genes (19): HLA-DPA1, HSP90B1, HLA-DPB1, HLA-DRB5, HLA-DRA, HLA-DRB1, PDIA3, HSPA5, HLA-DQA2, CD74, YBX1, CPVL, HLA-A, HLA-DMB, HLA-DQA1, HLA-DQB1, CLEC10A, HLA-DMA, CALR

Column: mmc2.xlsx-Mono_Intermediate-M4
Genes (35): PLAC8, IFITM3, IFITM1, XAF1, TYMP, LY6E, IFI35, ATF5, BST2, UBE2L6, IFI44L, EPSTI1, MX2, OAS3, IFITM2, TNFSF13B, RNF213, SMCHD1, MARCKS, IFIT3, IFIT1, FYB1, SIGLEC1, IRF7, ISG15, PARP14, TMEM123, APOBEC3A, OAS1, HERC5, MX1, IFI6, LGALS9, IFIT2, ISG20

Column: mmc2.xlsx-Mono_Intermediate-M5
Genes (21): HMGB2, S100A12, FOLR3, RBP7, MEGF9, S100A9, S100A8, PKM, PADI4, GCA, SERPINB1, CYP1B1, APLP2, MNDA, FPR1, VCAN, PGD, SELL, CDA, TALDO1, PLBD1

Column: mmc2.xlsx-Mono_Intermediate-M6
Genes (32): EGR1, PPP1R15A, IER3, JUN, NFKBIZ, PNRC1, BTG2, H3-3B, IER2, ANXA1, CXCL8, UBC, RHOB, IL1B, JUNB, TSC22D3, DUSP1, FOSB, FOS, EIF1, TNFAIP3, ZFP36L1, KLF6, CCL3, KLF2, KLF4, TUBA1A, JUND, WDR74, ZFP36, MCL1, NFKBIA

Column: mmc2.xlsx-Mono_Intermediate-M7
Genes (33): RPL35, RPL35A, RPL32, RPL36, RPS15, RPL23, RPL41, RPL34, PFDN5, TMSB4X, RPL23A, RPLP2, RPS25, RPL27, RPL39, RPS28, RPS16, RPL37, RPS24, SERF2, RPL37A, RPS21, CD52, RPS29, RPL21, RPS27A, RPL31, RPS27, RPL38, ATP5F1E, RPS26, RPS12, RPL36A

Column: mmc2.xlsx-Mono_Intermediate-M8
Genes (24): EIF4A1, CALR, MYL6, SH3BGRL3, ARHGDIB, ATP5MC3, PDIA3, PFN1, TIMP1, ACTG1, ACTB, TPM3, ARPC2, PGK1, YBX1, ZYX, ARPC1B, ENO1, RHOA, TPI1, PPIA, TUBA1B, ATP5F1B, CFL1

Column: mmc2.xlsx-Mono_Intermediate-M9
Genes (36): CXCL10, IFIT1, PARP14, TNFSF13B, STAT1, PML, PARP12, APOBEC3A, OAS1, IRF7, RIGI, TNFSF10, MX2, OASL, RSAD2, IFIT2, PLEK, H3-3B, OAS3, EPSTI1, HERC5, MX1, SAT1, PLSCR1, SMCHD1, XAF1, ISG20, RNF213, MARCKS, IL1RN, SAMD9L, ISG15, GCH1, MT2A, OAS2, IFIT3

Column: mmc2.xlsx-Mono_Intermediate-M10
Genes (22): SOD2, CFP, CTSC, NCF1, MARCKS, GPX4, BEST1, SRGN, FTH1, NINJ1, CXCL16, GBP2, ACSL1, BID, ANXA5, LYN, PLEK, TNFAIP2, GRINA, HMOX1, MS4A7, CD44

Column: mmc2.xlsx-Mono_Intermediate-M11
Genes (23): GNAS, EEF1A1, EEF1B2, EIF3L, RPL7, LIMD2, RPL5, EEF2, RPL15, HNRNPA1, NACA, EIF1, BTF3, SLC25A5, RPL4, RACK1, EIF3F, ARHGDIB, SLC25A6, TKT, EEF1G, PABPC1, CD37

Column: mmc2.xlsx-Mono_Intermediate-M12
Genes (33): SH3BGRL3, GNG5, YWHAZ, EMP3, LGALS1, S100A6, MT2A, VASP, CSTB, TSPO, TMSB10, APOBEC3A, SPI1, TPM3, PFN1, CORO1A, SERF2, LGALS3, RHOA, LILRA5, CD52, CALM1, S100A4, MYL6, VAMP5, S100A11, ANXA2, TIMP1, LSP1, PLP2, CLIC1, CFL1, EZR

Column: mmc2.xlsx-Mono_Intermediate-M13
Genes (28): WARS1, PLAAT4, HSPA8, CALHM6, IL1RN, STAT1, SOD2, FTH1, GBP1, STX11, PLEK, GBP4, GBP5, TNFAIP2, VAMP5, FCGR1A, HSP90AB1, APOL6, MARCKS, GBP2, LAP3, TNFSF10, IRF1, TAP1, HLA-E, MS4A7, HSP90AA1, ACSL1

Column: mmc2.xlsx-Mono_Intermediate-M14
Genes (41): CD68, RPS19, UCP2, TPM3, OAZ1, FCER1G, CDKN1C, RBP7, RHOC, PLAC8, COTL1, RHOA, ABI3, CHCHD10, PSAP, NAAA, FCGR3A, ARPC1B, PTP4A2, HCK, C5AR1, RNASET2, HMOX1, LST1, C1QA, SERPINA1, TIMP1, TUBA1B, YBX1, CALHM6, FGR, ARPC2, AIF1, FTL, AP2S1, NAP1L1, CTSD, TNFRSF1B, NPC2, CD52, MYL6

Column: mmc2.xlsx-Mono_Intermediate-M15
Genes (45): RPL17, RPS2, RPL27, DDX5, RPS18, RPL27A, RPL10A, RPL9, COX4I1, RPS26, RPL15, RPL21, RPS27A, RPL26, UBA52, RPS6, EEF1B2, RPL8, PPIA, RPL18A, RPSA, RPS10, EEF1A1, RPL35, EEF1G, RPS11, RPL13, HLA-DRB5, LSP1, RPLP0, RPLP2, RPS3A, HLA-DQA2, RPL3, RPS20, RPS16, RPS3, RPL7, TPT1, RPL23A, RPL13A, RPS23, RPL4, RPS9, RPS25

Column: mmc2.xlsx-Mono_Intermediate-M16
Genes (37): CALM2, HLA-F, CALHM6, IGSF6, HLA-C, RPS2, CD52, LAPTM5, GRN, HLA-DQA2, HLA-B, ARPC3, PSME1, HLA-E, ITGB2, BRI3, GNAI2, FYB1, FCN1, CD68, TMEM176B, SERPINA1, PILRA, PSAP, FCER1G, FPR1, CD63, MYL12A, RPS26, B2M, LSP1, CTSD, HLA-DRB5, CPVL, TMEM176A, HLA-A, GIMAP4

Column: mmc2.xlsx-Mono_Intermediate-M17
Genes (58): RPL10A, EEF1D, RPS24, RPS14, RPS12, RPL15, RPS4X, TSPO, RPS3, RPL18A, RPL11, RPS18, CFD, CST3, RACK1, RPS15A, RPL17, RPSA, RPS5, NACA, RPL19, RPLP0, RPL29, EEF1B2, EEF1A1, SLC25A6, COX4I1, RPS3A, RPL10, RPL24, RPL30, RPL5, RPL13A, RPL18, NME1-NME2, RPS25, RPS7, RPS10, RPL22, RPL28, RPS2, BTF3, RPL9, RPS27A, RPL6, RPS9, ATP5MC2, RPL7A, RPS13, RPL12, RPS23, RPL8, FAU, RPL14, RPL7, RPL32, RPS8, EEF2

Column: mmc2.xlsx-Mono_Intermediate-M18
Genes (53): RPL11, RPL28, RPL34, RPS15, RPS29, RPS13, ATP5MC2, RPL35, RPL7, RPS27, RPS7, RPL29, RPL36, RPL23A, SRGN, RPL14, UBA52, BTF3, RACK1, RPS23, FAU, RPLP1, RPL18A, RPL35A, RPL37A, RPL5, RPL7A, RPS8, PFDN5, RPL26, RPL39, RPL12, NME1-NME2, NACA, RPS3, RPL32, RPL22, RPL19, RPL41, RPL24, RPS12, RPL17, RPLP2, RPL13, RPS27A, EEF1B2, RPS24, RPL9, RPL6, RPL30, RPS15A, RPS25, RPS14

Column: mmc2.xlsx-Mono_Intermediate-M19
Genes (26): MIF, PSME2, PTMA, PSMB9, MT2A, WARS1, CYBA, PLEKHO1, STAT1, UBE2L6, SERF2, LAP3, ATP5F1E, OAZ1, TMSB10, NCF1, UBL5, TYMP, IRF1, VAMP8, FYB1, VAMP5, PSME1, CALHM6, PSMB10, PLAAT4

Column: mmc2.xlsx-Mono_Intermediate-M20
Genes (26): CALM2, ASAH1, ARHGDIB, FYB1, BRI3, B2M, AIF1, PLAAT4, NPC2, CARD16, FKBP1A, GIMAP7, CLIC1, S100A11, DAZAP2, IGSF6, PSME1, FCER1G, NAAA, MYL12A, SRGN, ARPC3, CTSS, SUMO2, HMGN2, CPVL

Column: mmc2.xlsx-Mono_Intermediate-M21
Genes (33): MCL1, CD83, ZEB2, N4BP2L2, ZFAND5, BTG2, USP15, NOTCH2, STK17B, GK, CXCL8, TET2, IRAK3, PNISR, DPYD, BEST1, CSF3R, NR4A2, NAIP, GPCPD1, HIF1A, FCGR2B, CCNL1, WSB1, CD300E, ARIH1, RSRP1, TAGAP, SLC2A3, ATF3, CLEC7A, NAMPT, IVNS1ABP

Column: mmc2.xlsx-Mono_Intermediate-M22
Genes (21): MSN, LAPTM5, RHOA, PTPRC, PSAP, TNFRSF1B, NAAA, COTL1, CYBB, RHOC, CD68, FOLR3, SERPINA1, TXNIP, FGR, CTSD, ITGB2, TKT, CTSS, FCN1, LCP1

Column: mmc2.xlsx-Mono_Intermediate-M23
Genes (32): GRN, SRGN, CRTAP, FCGRT, TGFBI, BTG1, CANX, CD14, LYZ, LRRK2, CSF3R, VCAN, HLA-DQB1, CXCL8, ZFP36L2, AP1S2, PLXDC2, CD52, CTSH, HLA-DRB5, CYBB, CYP27A1, APLP2, HLA-DQA2, CD36, GLIPR1, MNDA, SDCBP, LSP1, SELL, CEBPD, COX6B1

Column: mmc2.xlsx-Mono_Intermediate-M24
Genes (99): TOMM7, KLF10, MACROH2A1, S100A11, G0S2, RPL28, CCL3, GSTP1, RPL34, KMT2E, PSME2, RPLP2, TMEM176B, SMG1, PARP14, FLNA, RPL38, TYROBP, DUSP6, NFKBIZ, PYCARD, OAZ1, TSPO, TNFAIP3, TSC22D3, RNF213, TMEM176A, MARCKS, RPL11, RPL27, RPL24, PKM, HSP90AA1, KLF2, HSPA8, SLC25A6, H3-3A, GABARAP, ZYX, ATP6V0B, RPL19, DMXL2, CYBA, ARPC3, RPLP1, FYN, IFI44L, NFKBIA, RPL36, SEMA4D, ZFP36, JUNB, MYCBP2, ACTG1, TXNIP, RPL3, CLIC1, ZFP36L1, CTSD, SERPINA1, APP, MS4A6A, WARS1, ZNF207, DUSP2, GPX4, IL1B, GMFG, LRRK2, PLEC, LILRA5, MCL1, HSP90AB1, FCGRT, EZR, VAMP5, GPX1, JUND, TUBA1A, AHNAK, ITM2B, EMP3, ARHGAP26, PTPN6, TPM3, NR4A1, MNDA, EIF1, GBP1, KLF6, RPS26, COX7C, ALDOA, ACTB, GAPDH, RHOB, APOBEC3A, NACA, CFD

Column: mmc2.xlsx-Mono_NonClassical-M1
Genes (15): MT-ND3, MT-ND4, MT-ND4L, MT-CO3, MT-ND1, MT-ATP6, BEST1, MT-ATP8, MT-CYB, MT-ND6, MT-CO1, MT-CO2, MT-ND2, MT-ND5, DDX5

Column: mmc2.xlsx-Mono_NonClassical-M2
Genes (14): HLA-DPB1, HLA-DRA, HLA-DPA1, HLA-DQA2, CD74, HLA-DRB1, HLA-DMB, HLA-DRB5, CPVL, HLA-DQB1, C1QA, HLA-DQA1, HLA-A, HLA-DMA

Column: mmc2.xlsx-Mono_NonClassical-M3
Genes (21): TSC22D3, UBC, NR4A1, SARAF, DUSP1, NFKBIA, JUND, H3-3B, KLF2, PPP1R15A, ZFP36, FOSB, JUN, JUNB, IER2, CD83, EIF1, NFKBIZ, FOS, RHOB, KLF6

Column: mmc2.xlsx-Mono_NonClassical-M4
Genes (25): XAF1, ISG15, LYPD2, MRPS6, IFI6, RPS26, MX1, TNFSF10, PLAC8, OAS3, IFITM2, PLSCR1, PPDPF, TYMP, RNF213, STAT1, IFITM3, IFITM1, EPSTI1, BST2, IRF7, MT2A, IFIT2, LY6E, LILRA5

Column: mmc2.xlsx-Mono_NonClassical-M5
Genes (20): LGALS3, S100A10, EMP3, CALM2, UBC, EZR, LRRFIP1, APOBEC3A, TAGLN2, CRIP1, S100A11, MYADM, TKT, TUBA1A, KLF6, ANXA2, VIM, RHOA, CD55, ANXA1

Column: mmc2.xlsx-Mono_NonClassical-M6
Genes (21): CD36, LGALS2, LYZ, CEBPD, AP1S2, MS4A6A, TNFAIP2, FBP1, FCN1, CD14, GPX1, S100A9, NCF1, HLA-DQB1, JAML, MNDA, VCAN, CPVL, S100A8, IL1B, APOBEC3A

Column: mmc2.xlsx-Mono_NonClassical-M7
Genes (21): LAP3, SLC31A2, WARS1, PSMB9, UBE2L6, EPSTI1, TYMP, TNFSF10, STAT1, GBP2, PRELID1, TMSB10, IRF1, GBP1, SERF2, GBP4, PSMB10, VAMP5, GBP5, MT2A, PSME2

Column: mmc2.xlsx-Mono_NonClassical-M8
Genes (25): ARPC2, SPI1, WDR1, PTPN6, PFN1, TPM3, MYL6, ACTB, RAC2, TUBA1B, ACTG1, CFL1, TUBB, ARHGDIB, ZYX, CAPZB, H3-3A, HCK, CNN2, PGK1, CAP1, TMSB4X, CORO1A, MYL12A, HCLS1

Column: mmc2.xlsx-Mono_NonClassical-M9
Genes (27): CCNI, JPT1, MT2A, CFP, LSP1, PILRA, SARAF, VMO1, TIMP1, BTG1, LILRA5, CX3CR1, MBD2, CXCL16, GAPDH, UBC, CDKN1A, PLEK, BEST1, CD55, FTH1, H1-4, MS4A7, RNF144B, BID, SRGN, SOD2

Column: mmc2.xlsx-Mono_NonClassical-M10
Genes (39): RPS26, RPL27A, MT-ND3, TMSB10, RPS6, RPS18, RPL22, RPL36, RPL24, RPS27, RPL26, SERF2, RPL39, RPS28, RPS14, CD52, RPL37, RPL21, RPL27, RPS3A, RPL37A, RPS21, RPS29, RPLP2, RPL35, RPL38, ATP5F1E, RPL41, RPS24, RPL34, RPL23A, RPS15A, COX7C, RPL35A, RPS25, RPL30, RPS12, ELOB, RPL15

Column: mmc2.xlsx-Mono_NonClassical-M11
Genes (33): H3-3A, PRDX1, RRAS, CLIC1, ELOB, POLD4, CSTB, S100A4, H3-3B, MARCKSL1, VIM, PPDPF, S100A11, RHOC, ANXA2, OAZ1, SH3BGRL3, FCER1G, GABARAP, PLP2, PGK1, CORO1A, GAPDH, LGALS1, CDKN1C, TSPO, GNG5, CEBPB, LGALS3, CALM1, S100A6, ALDOA, MYL6

Column: mmc2.xlsx-Mono_NonClassical-M12
Genes (31): RPS18, RPL13, RPL7, RPL3, RPSA, RPL26, RPL18A, RPL10A, RPLP2, RPL13A, COX4I1, RPL15, EEF1B2, RPS9, RPS16, RPL21, RPL9, RPL23A, RPL17, RPS20, UBA52, RPS11, RPS14, RPL27, RPS25, RPS6, TPT1, RPL27A, RPS2, RPL4, RPS26

Column: mmc2.xlsx-Mono_NonClassical-M13
Genes (29): CD68, PPIA, RPL29, ATP5MC2, RPS4X, EEF2, RPL4, RPL10, RPL7A, EEF1B2, RPL19, RPL5, RACK1, RPSA, NOP53, RPS3A, SLC25A6, EIF3F, RPL10A, RPL8, PABPC1, RPL14, BTF3, RPL15, EEF1A1, EEF1G, RPS3, RPS5, EIF3L

Column: mmc2.xlsx-Mono_NonClassical-M14
Genes (28): CYBB, CSF1R, CX3CR1, ACTR3, CTSS, LYN, AOAH, AHNAK, TLN1, MSN, LYST, LCP1, ASAH1, PLXNC1, SELPLG, LNPEP, ITGB2, CLTC, IQGAP1, FCGR3A, LRRK2, IRAK3, PSAP, VCAN, ITGA4, PTPRC, FGL2, SSH2

Column: mmc2.xlsx-Mono_NonClassical-M15
Genes (38): ITM2B, FCGR3A, C5AR1, FCER1G, CALM2, CD48, SARAF, LSP1, SELPLG, HLA-C, HLA-B, HLA-E, RNASET2, CTSC, B2M, ASAH1, SERPINA1, PSMB9, LMO2, HLA-DRB5, GSTK1, DYNLL1, SRGN, PDIA3, UCP2, ARPC3, HLA-DQA2, PSME1, HLA-A, GBP2, HLA-F, LAPTM4A, CALHM6, PILRA, PSMB8, SLC31A2, CTSS, OAS1

Column: mmc2.xlsx-Mono_NonClassical-M16
Genes (54): RPL5, PFDN5, RPS3, RPLP2, RPL29, FAU, RPS18, RPL12, RPL30, RPL14, RPL35, RPS15A, RPL18A, RPL24, RPL11, RPS19, RPL26, RPS8, RPS27A, COX4I1, RPS15, RPL10, RPL21, RPS9, RPS14, RPS10, RPLP1, RPS5, RPL35A, RPL23A, RPS23, RPLP0, RPL32, TPT1, RPS24, COX7C, RPL41, RPL6, RPL28, RPL9, UBA52, RPS26, RPS12, RPL27, RPL4, RPL17, ATP5MC2, RPL34, RPS11, RPL22, RPS25, RPS3A, RPL31, RPS13

Column: mmc2.xlsx-Mono_NonClassical-M17
Genes (60): RPS14, RPL13A, RPLP0, NME1-NME2, PPDPF, RPL7A, PGLS, RPL5, RPLP1, RPS2, RPS3A, PABPC1, AP2S1, RACK1, RPS26, COMMD6, RPL32, RPL12, RPS12, H3-3B, RPL18, RPL8, RPS7, EEF2, SLC25A6, RPL9, RPL11, RPS3, RPL29, RPL24, RPL14, RPS15, ATP5MC2, RPL10, RPS10, RPL13, RPS5, RPS13, RPS9, UCP2, RPL35A, RPS16, RPS8, RPL22, RPS23, RPL3, FAU, RPS15A, RPL18A, RPL19, RPL15, RPL28, RPL6, RPS24, RPL30, EEF1B2, EEF1D, RPS11, RPS27A, RPS4X

Column: mmc2.xlsx-Mono_NonClassical-M18
Genes (25): TMSB10, COX6A1, WARS1, ATP5MK, PSMB9, COX5B, TYMP, PSME2, C1orf162, ATP5F1E, RPS26, NDUFB2, GPX1, PSME1, GBP1, STAT1, RNF213, GABARAP, ELOB, OAZ1, COX8A, MNDA, VAMP5, MT2A, SERF2

Column: mmc2.xlsx-Mono_NonClassical-M19
Genes (12): MCL1, ITGA4, FLNA, MYH9, MT-ND6, MSN, MT-ND4, NOTCH2, MT-CYB, AHNAK, MT-ND5, MT-ND2

Column: mmc2.xlsx-Mono_NonClassical-M20
Genes (32): LAPTM5, NAP1L1, TLN1, CSF1R, ITGB2, EMILIN2, ASAH1, PLEC, HSPA5, ITM2B, CD37, CTSC, APLP2, C5AR1, CD53, IQGAP1, CANX, FGL2, CX3CR1, MSN, SERPINA1, HLA-E, TBXAS1, AHNAK, FCGR3A, SELPLG, MPEG1, FLNA, TNFRSF1B, MYH9, MTSS1, PSAP

Column: mmc2.xlsx-Mono_NonClassical-M21
Genes (35): IGSF6, VAMP8, FCN1, COX5B, PRELID1, LSP1, GSTP1, ARPC1B, NPC2, CPVL, CST3, ATP6V0B, ADISSP, FCGRT, GRN, NAAA, PLAC8, RNASET2, C1QA, TIMP1, CHCHD10, FBP1, PPDPF, APOBEC3A, SERPINB1, CFP, SERF2, MARCKS, TMEM176B, HCST, CFD, VAMP5, CTSH, CEBPD, UCP2

Column: mmc2.xlsx-Mono_NonClassical-M22
Genes (111): ALDOA, PFDN5, MS4A7, ATP6V0C, CUX1, TKT, SH3BGRL3, RPL35, TNFRSF1B, RPS15, CD52, OAZ1, AIF1, FCN1, STXBP2, RPS14, GNG5, RPS19, ABRACL, TMSB4X, DRAP1, RPL19, UQCRB, FCER1G, RPL28, H3-3A, HES4, CYBA, EMP3, GNB2, SMAP2, PGLS, UBC, ARHGDIB, SERPINA1, CDKN1C, CAPZB, BTF3, PYCARD, ARPC1B, TYROBP, ZFP36L2, PNRC1, GPX4, COX7C, LTA4H, UBA52, SLC25A6, RPSA, RPS11, NAP1L1, LTB, SARAF, TSC22D3, TMEM176A, PPDPF, MARCKSL1, SAT1, RPL10, MTPN, BTG1, CSTB, RHOC, APOBEC3A, ARPC2, CFD, TMEM176B, RPS9, RPL24, POLD4, ATP5MC2, PAPSS2, TXNIP, PFN1, IFI30, AP1S2, NAMPT, SPI1, PPIA, COTL1, LST1, RPS13, TUBA1A, FAU, LYPD2, TOMM7, HLA-E, FGR, MBD2, RAC2, S100A11, LILRA3, CTSS, ARPC3, KLF2, ARPC5, CKB, PTMA, EZR, HMGN2, TPM3, CFL1, DDX5, VSIR, COX6B1, RHOA, SLC25A5, COX4I1, RPL36, MYL6, TBC1D8

Column: mmc2.xlsx-Mono_NonClassical-M23
Genes (36): NOTCH2, CFLAR, RNF213, STK17B, PARP14, CD83, TMX4, PAG1, CTNNB1, CBX6, KLF6, PKN2, ITGAX, NR4A1, BACH1, SRRM2, ZEB2, CD55, CCNL1, RBM33, VHL, MACF1, MCL1, RIPOR2, LYST, DMXL2, HERC1, GRK3, NFKBIZ, UTRN, GPCPD1, RNF149, CELF2, NAMPT, NKTR, PLEC

Column: mmc2.xlsx-Mono_NonClassical-M24
Genes (26): RBM25, CD68, PGD, RABGGTB, MT2A, RSRP1, CTSL, SMAD2, FTL, WSB1, COP1, ZEB2, CTSD, C1QA, SRRM2, GAPDH, LIPA, ADISSP, CD63, LGALS1, IPMK, CTSC, ARAP2, HMOX1, ITGAX, YBX1

Column: mmc2.xlsx-NK_CD16hi-M2
Genes (18): HCST, MYL6, SERF2, CFL1, RAC2, CALM1, ARPC2, MYL12A, ACTB, CLIC1, TMSB4X, TMSB10, PFN1, ARHGDIB, CORO1A, ARPC1B, GZMA, ACTG1

Column: mmc2.xlsx-NK_CD16hi-M3
Genes (19): TMSB10, S100A6, CALM1, FTL, ATP5F1E, TYROBP, S100A4, UBA52, PPIA, RPL27, SERF2, TMSB4X, OAZ1, RPL41, SH3BGRL3, HCST, PTMA, CD52, LGALS1

Column: mmc2.xlsx-NK_CD16hi-M4
Genes (17): JUNB, DUSP1, BTG1, TSC22D3, TXNIP, H3-3B, WDR74, EIF1, JUND, ZFP36, FOS, CD69, CXCR4, JUN, ZFP36L2, IER2, NFKBIA

Column: mmc2.xlsx-NK_CD16hi-M5
Genes (22): FGFBP2, B2M, GZMB, PSME1, TLE5, LGALS1, IGFBP7, CLIC3, CX3CR1, PTPRCAP, NKG7, TYROBP, GZMH, CST7, CYBA, ITGB2, CD247, PRF1, CD99, SPON2, FCGR3A, PTGDS

Column: mmc2.xlsx-NK_CD16hi-M6
Genes (32): RPS6, RPS16, RPLP1, RPSA, RPL27A, RPL13A, RPL15, RPS27A, TPT1, RPS23, RPL9, RPL3, RPL21, RPL10A, RPS9, RPS5, RPS18, RPL26, EEF1G, RPS25, EEF1A1, RPS2, RPL23A, RPS19, RPL13, RPL17, FTL, RPL12, RPS14, RPLP0, RPL8, RPL18A

Column: mmc2.xlsx-NK_CD16hi-M7
Genes (38): RPS21, RPL26, RPS15, MYOM2, RPS12, RPS8, RPS19, RPL41, RPS15A, RPL13A, RPS29, RPS27A, RPL37A, RPL23A, RPL35A, RPS23, RPS27, RPS14, RPL28, RPL34, RPS24, RPS26, RPS25, RPL14, RPL12, RPS28, RPL35, RPL30, RPL13, RPL32, RPL27A, RPL21, RPS9, RPL36, RPLP2, RPL39, RPL37, FAU

Column: mmc2.xlsx-NK_CD16hi-M8
Genes (41): RPS24, RPL19, RPS8, FAU, RPS14, RPL5, RPS12, RPS15A, RPL26, RPL14, RPL8, RPS7, RPS13, RPS3, RPL11, RPL10, RPL6, RPS19, RPS5, RPL18A, RPL28, RPS4X, RPS10, RPS23, RPLP0, RPL30, RPL18, RPS15, NACA, RPL24, RPS3A, RPL29, RPSA, RPL12, RPL32, RPS25, RPLP2, RPLP1, RPL23A, RPS27A, RPL7A

Column: mmc2.xlsx-NK_CD16hi-M9
Genes (38): RPS24, RPL12, RPS15A, RPLP2, RPS27A, RPS15, RACK1, RPS5, RPL5, RPL30, RPL11, RPS3A, RPL39, RPL21, RPL32, RPS8, RPS26, RPL35A, RPS12, RPL19, RPS7, RPL35, RPS23, RPS13, RPL37, RPS14, RPL10, RPL28, RPS28, RPL26, RPL23A, RPL14, RPS3, FAU, RPS10, RPL34, RPL18A, RPS25

Column: mmc2.xlsx-NK_CD16hi-M10
Genes (19): S100A4, S100A6, GZMH, SELL, VIM, CYBA, TMSB10, CD3E, CD52, HOPX, CRIP1, CCL5, TMSB4X, GNLY, GZMA, PTMA, SH3BGRL3, LGALS1, IL32

Column: mmc2.xlsx-NK_CD16hi-M11
Genes (29): RPS7, RACK1, RPL7, RPL19, RPL10, RPL18A, RPL11, RPS2, RPL28, RPL6, EEF1B2, RPL24, EEF1G, RPLP0, RPSA, RPL18, RPL8, RPS9, RPL13, RPS4X, RPL12, RPLP1, RPL10A, EEF1A1, RPS10, RPS5, RPS16, RPL5, RPL15

Column: mmc2.xlsx-NK_CD16hi-M12
Genes (27): PSME1, SYNE2, IL32, ATM, DDX17, MYOM2, ITM2B, HLA-E, ARGLU1, HLA-C, UCP2, ZFP36L2, CD74, PRSS23, HLA-A, HLA-B, B2M, TXNIP, FTL, PLAAT4, BTG1, CTSW, DTHD1, ZEB2, CD99, GZMH, FTH1

Column: mmc2.xlsx-NK_CD16hi-M13
Genes (27): HSPA5, HOPX, EIF3G, HLA-A, CD74, IFITM1, CX3CR1, CD52, GZMB, CYBA, GNLY, FCGR3A, FCER1G, CD7, SRGN, LCP1, CCL5, SELL, FXYD5, CEBPD, CD247, IFITM2, ITGB2, TYROBP, PTPRC, METRNL, PRF1
